Paper: PMC7933202
Source: Rummagene, which extracts columns of genes from supplementary tables. Genes are given as human symbols even where the study used another organism, and not in the table's order.

Column: fnins-15-624472.nxml--Unnamed_4
Caption: = 0.512; OS, P = 0.880. The individual information of participants was exhibited in **Table 1**  Clinical details of the participantsS16S17S18S19S20S21S22S23S24S25S26S27S28S29S30
Genes (14): FAU RPS16 RPS17 RPS18 RPS19 RPS20 RPS21 RPS23 RPS24 RPS25 RPS26 RPS27 RPS28 RPS29
